Paper: PMC10176895
Gene lists read by software from the paper's tables and supplementary files (Rummagene). Names were converted to human gene symbols, whatever the organism studied; row order is not kept.

Column: 13148_2023_1497_MOESM4_ESM.xlsx-INVIVOvsCtrl_All_DMRs-common
Caption: genomic regions and CpG-rich regions was performed using the R package annotatr (version 1.18.1) [**4**]  Additional file 4. List of all significant GO terms discovered for the different comparisons performed
Genes (63): ACADSB, ADARB2, ADCY2, APOB, BCAT1, CABP1, CD320, COLEC11, CSGALNACT1, CYP2E1, CYP4F11, D2HGDH, EIF4E, EIPR1, EXOSC9, FMOD, FN3K, GABRB3, GCNT2, GFPT2, INSIG1, IRGM, ISYNA1, KCNAB2, KCNMB1, KLF5, LCLAT1, LHX6, LPIN1, LRPAP1, MAD1L1, MAG, MC1R, MCPH1, MRI1, MTHFD1L, MTIF3, NAPRT, NBL1, NUDT1, PADI1, PLEC, PLEKHA7, PRDM15, PRPH2, PWP1, PYCR3, RAD52, RAMP1, RPTOR, SCN10A, SLC6A12, SMAD3, SPATC1L, STK4, TAB1, TBCD, TRIM62, TUBB3, UQCC2, VPS28, XKR4, ZFYVE19
